Paper: PMC2850331
Source: Rummagene, which extracts columns of genes from supplementary tables. Genes are given as human symbols even where the study used another organism, and not in the table's order.

Column: 1465-9921-11-30.nxml--Gene_Symbol
Caption: to avoid subject drop-out (Table 1). Measurements of the phenotypic variables have been previously described[**2**]  Single nucleotide polymorphisms (SNPs)EPHX1GSTP1SERPINE2SFTPBTGFB1
Genes (5): EPHX1 TGFB1 SERPINE2 GSTP1 SFTPB
